Gene lists read by software from the paper's tables and supplementary files (Rummagene). Names were converted to human gene symbols, whatever the organism studied; row order is not kept.

Genes (7): F7, F8, F5, ATP5PF, F9, F2, F3
Column: JAPTR-13-252.nxml--Batches; JAPTR-13-252.nxml--Formulas; JAPTR-13-252.nxml--Formula
Caption: less than 1.0% which fall in range of 0.37%-0.78% and have good mechanical strength. **Table 11**  Oral dispesrable tablets estimation valuesF1F2F3F4F5F6F7F8F9

Paper: PMC9784040
